Source: Rummagene, which extracts columns of genes from supplementary tables. Genes are given as human symbols even where the study used another organism, and not in the table's order.

Genes (106): APOBEC3A ARID1A ARID1B ARID2 ATM ATR ATRX BAP1 BARD1 BCL11B BCOR BRCA1 BRCA2 BRD2 BRD4 BRD7 BRD9 BTC CARM1 CCNE1 CDK1 CDK2 CDKN2A CHD1 CHD4 CHD7 CHEK1 CLOCK CREBBP DAXX DDX21 DMAP1 DNMT3A EHMT2 EP300 ESCO2 EZH1 EZH2 FAM110C FMR1 FTO H2AX HDAC1 HDAC2 HDAC6 HDAC8 HR IDH1 IDH2 ING5 JMJD1C KAT5 KDM1A KDM5C KDM6A KDM6B KMT2D METTL16 MGMT MIA MRE11 MSH6 NSD2 OGT PAGR1 PARP1 PAXIP1 PBRM1 PCNA PKMYT1 PRMT1 PRMT5 RAD21 RAD51 RAD54L RB1 SET SETDB1 SF3B1 SIRT1 SIRT6 SMARCA1 SMARCA2 SMARCA4 SMARCB1 SMC1A SMC3 SMC5 SMC6 SP1 STAG1 STAG2 TET2 TET3 TOP1 TOP2A TRRAP UHRF1 USP7 VRK1 VRK2 WAPL WDR5 WRN XRCC1 YY1
Column: IEPI_A_2548756_SM0529.xlsx-CRG_SL_papers_crg_gene_pair_lit-Unnamed_2

Genes (260): ABCG2 ADRM1 AKT1 APEX2 APOBEC3A AR ARID1A ARID1B ARID2 ATF4 ATG5 ATM ATR ATRX AURKA BAP1 BARD1 BBC3 BCL11B BCL2 BCOR BEND4 BIRC5 BMP6 BRAP BRCA1 BRCA2 BRD2 BRD4 BRD7 BRD9 BRIP1 BTC CARM1 CCDC6 CCND1 CCNE1 CD22 CD274 CD34 CD4 CD40 CD70 CD74 CD80 CDK1 CDK12 CDK19 CDK2 CDK4 CDK6 CDK8 CDKN2A CHD1 CHD4 CHEK1 CP CREBBP CTLA4 DAXX DDB1 DDB2 DDIT4 DDX11 DDX21 DLD DMAP1 DNA2 DNER DNMT3A DYNLL1 E2F2 EGFR EHMT2 EP300 ERBB2 ERCC6L ESCO2 EXO1 EZH1 EZH2 F10 FAF1 FAM110C FAN1 FANCM FEN1 FGFR2 FGFR3 FIRRM FLT3 FMR1 FOXP3 FOXQ1 FTO GATA1 GC GCLC GFI1 GLI1 GSDME H2AX HDAC1 HDAC2 HDAC6 HDAC8 HIPK3 HR HUS1 IDH1 ING5 IREB2 JMJD1C KAT5 KDM1A KDM5C KDM6A KDM6B KEAP1 KLF4 KMT2D KRAS LIG4 MAP2 MAP4K4 MAT2A MB MCM10 MDM2 MDM4 MED12 MEPCE METTL16 MGMT MIA MLH1 MRE11 MSH2 MSH6 MTAP MTOR MYC MYCN NABP1 NAMPT NOTCH1 NR1D1 NR1D2 NR2E3 NSD2 OGG1 PAF1 PAGR1 PALB2 PARG PARP1 PARP2 PAX2 PAXIP1 PBRM1 PC PCNA PIK3CA PIK3R2 PIP4K2B PIP4K2C PKM PKMYT1 PMS2 POLE POLQ PRIMPOL PRKAA2 PRKDC PRMT1 PRMT5 PTEN RAD18 RAD21 RAD51 RAD51D RAD52 RAD54L RB1 RECQL5 REV1 REV3L RHNO1 RNF4 RNF8 RPA1 RRM2 RUNX1 SET SETDB1 SF3B1 SIRT1 SIRT6 SLC16A9 SLC7A11 SLX4IP SMAD4 SMARCA1 SMARCA2 SMARCA4 SMARCAL1 SMARCB1 SMC1A SMC3 SMC5 SMC6 SMUG1 SP1 SRC SRPK1 SRSF2 STAG1 STAG2 STAT1 STAT2 STAT3 STING1 STMN1 SUSD3 TEAD4 TET2 TET3 TGFBR2 TLK1 TNPO1 TONSL TOP1 TOP2A TOX3 TP53 TP53BP1 TP63 TP73 TRRAP UBE2A UBE2C UHRF1 USP7 USP9X VCP VHL VRK1 VRK2 WDFY4 WDR5 WEE1 WRN WT1 WWOX XAF1 XRCC1 XRN2 YAP1 YES1 YY1
Column: IEPI_A_2548756_SM0529.xlsx-CRG_SL_papers_crg_gene_pair_lit-Unnamed_3

Paper: PMC12520091
